Paper: PMC11046112
Source: Rummagene, which extracts columns of genes from supplementary tables. Genes are given as human symbols even where the study used another organism, and not in the table's order.

Column: mmc1.docx-3-Symbol
Genes (428): PAFAH1B3, DRD2, CTRB1, GCLM, PNMT, UGT1A1, MAP2, PGR, NFKBIA, CHRNA2, MDH2, IL1B, P4HA2, CBR1, APEX1, TGM2, PLAT, BIRC5, PSMA6, CBS, GATM, OXTR, PDHB, PFAS, MAP2K4, LYZ, ACOX1, CHRM2, DCAF5, ARF1, PLA2G2E, ALDH5A1, ADH1B, PSMG1, PPP1CC, NDUFV1, GUSB, GLYATL1, BCL2, PYGM, CCL2, ALAD, GPT2, THBD, HK2, ASL, PLA2G4F, NR3C1, KYAT1, MMP9, E2F2, SOD1, CD40LG, GAMT, ANXA1, ME2, PGLS, PRDX2, ARF6, CHRM5, TRAPPC4, PC, GLO1, AHSA1, FGFR3, ALPL, PCNA, STAR, SPP1, GCAT, LCMT1, MTAP, CHRM3, TST, DAO, UROD, TLR2, ALDH9A1, PPP2R2A, GSTA1, GRIA2, RAB9A, NEU1, OAT, HSD3B1, IDH1, BCHE, GAPDH, PSAT1, RHOB, PSMB6, ACADM, CA3, HTR3A, ELK1, ADH4, ADH7, PYCR2, HIF1A, LDHB, GLUD1, BHMT, AHCYL2, CYP1A2, PDXP, HSD3B2, PPARD, FOS, NDUFS2, SLC25A10, CASP9, MAT2B, TF, ARG2, MPO, COX5A, HADHB, AMD1, GNMT, MMP12, GABRA1, ACLY, ESR1, ADRA2B, TP63, ADRA1A, IL2, CTSB, UCP2, LTA4H, AUH, F7, LCT, AR, HAO1, SLC6A3, IL4, GOT2, HAL, G6PD, PTGER3, RXRG, P4HA1, HNF1A, DECR1, CXCL8, ACTB, PDHX, ERBB2, CHUK, GRIA1, NR1I3, C8G, GNAT1, MET, PTGS2, LAP3, GPI, SDHA, CACNA1S, PRSS1, PPIA, TRIM26, ACHE, MOGAT2, CMTR1, IRF1, CDC25B, CRP, IGF2, HPRT1, RUNX2, CYP1B1, PHOSPHO1, ALB, NFKB1, ACACA, ABAT, MAN2A1, ALOX5, ADH1C, POR, ALAS1, CASP8, ABO, ADCYAP1, VEGFA, PLAU, GLUL, MAOA, UROC1, BCL2L1, ADH1A, GSTZ1, PTGS1, AKT1, GSTP1, EGFR, ARG1, ECE1, CTH, ADRB1, ADRA1B, PYGL, F13A1, KRAS, GALT, GPT, GALK1, ICAM1, EGF, SULT1E1, TRPV1, CXCL11, POMC, PCOLCE, RXRB, CHRM1, GSR, HPN, NDUFS3, CLDN4, AFG3L2, IGFBP3, TOP2A, HSD17B8, F3, SPR, DUSP23, NCOA2, PKIA, PSMD3, IL10, COL1A1, GSTA2, STAT1, PSMB3, DHODH, GLB1, PIPOX, NOS3, ASS1, CASP3, ALDH2, HDC, GET3, RUNX1T1, PPCDC, CKB, ADRA2A, ALAS2, GSTA5, IFNG, PLA2G2A, CPA1, DIO1, MTHFD2, UPP2, MAPK8, E2F1, ESR2, GALE, SLC2A4, PPP3CA, KYNU, RELA, METAP2, MTR, PLOD1, PRKAB1, NDUFV2, ADCY3, NFE2L2, ABCG2, NR3C2, OTC, MAP1B, PPARGC1A, EIF6, PARP1, SLC6A2, CAMK4, MMP1, NDUFS1, NR1I2, CCND1, COL3A1, SHMT2, SHMT1, GOT1, UCK2, PPAT, HSPB1, CYP1A1, SLC6A4, MYL6B, MMP8, CMPK1, MMP3, SERPINE1, MMUT, DRD5, CHEK1, SLPI, MMP2, CA13, KDR, ADRA2C, EHHADH, NOX1, ACADSB, AHR, CTSD, CKM, ME1, RRM1, CDO1, MAOB, BAX, GSTM2, GSTA3, ADSS1, JUN, CPB1, APOB, MPI, MAPK14, CYP3A4, CDKN1A, LPL, PPARA, HNF4A, OLR1, ALDH4A1, PRKCB, CCNA2, ALDH1B1, TYRP1, NOS2, RBKS, VCAM1, ADRA1D, KCNH2, TOP1, MAPK3, CHRM4, LTF, CTLA4, DUOX2, NDUFS8, NQO1, PSMA1, GLRA2, ME3, PRSS3, MGAM, INSR, SERPINA1, ERBB3, HAS2, NOX3, SCN5A, GM2A, GPHN, NT5M, CAT, IL1A, TPI1, IL6, PPIH, ALDOA, HMOX1, AKR1C3, RB1, MT-ND6, OPRD1, AKR1B1, GART, AMY2A, PRKCA, DCXR, MAPK10, MYC, ODC1, PON1, GSTM4, ATP5F1A, SREBF1, RTCA, HSF1, CYP2B6, SELE, RAF1, NFS1, GSK3B, MMACHC, CAV1, RHO, RXRA, FASN, GJA1, ADRB2, NCF1, CASP1, RASA1, MTHFD1, ACP3, ATP5F1B, RASSF1, NCOA1, PPARG, EPHX1, LDHA, GSTM1, PAEP, GLRA3, CXCL2, NPEPPS, HP, CXCL10, MAPK1, CASK, TNFSF15, GSTM5, CHEK2, OPRM1, IKBKB, CCNB1

Column: mmc1.docx-4-Target_name
Genes (36): PPARG, RELA, MMP2, IL6, JUN, ERBB2, VEGFA, CASP3, EGFR, HIF1A, CAT, ALB, IL1B, IL10, AKT1, ICAM1, GAPDH, SERPINE1, MYC, MAPK1, MAPK14, EGF, PTGS2, FOS, IL4, MMP9, TLR2, MAPK8, CCND1, KRAS, MAPK3, CASP8, CXCL8, CCL2, BCL2L1, ESR1
